Gene lists read by software from the paper's tables and supplementary files (Rummagene). Names were converted to human gene symbols, whatever the organism studied; row order is not kept.

Genes (19): PSMD1, FAU, RPS21, RPS24, RPS27, RPS25, HTR1E, RPS26, RPS29, RPS15, RPS13, RPS18, RPS16, RPS19, RPS28, RPS17, RPS20, RPS23, RPS5
Column: 13643_2019_1161_MOESM1_ESM.docx-0-Search_Terms
Caption: search was conducted by a health research librarian of English language articles published between **1**  Additional file 1. Peer-reviewed Search Strategy. Systematic literature review search documenation

Paper: PMC6836407
